Gene lists read by software from the paper's tables and supplementary files (Rummagene). Names were converted to human gene symbols, whatever the organism studied; row order is not kept.

Genes (18): CTLA4 TNFRSF8 LAG3 TNFRSF14 CD28 LAIR1 TNFRSF18 CD226 CD160 BTLA ICOS HAVCR2 CD2 TIGIT CD80 TNFRSF25 SLAMF1 CD27
Column: v1.xml-Table_1-Receptor

Paper: PMC3786574
